Source: Rummagene, which extracts columns of genes from supplementary tables. Genes are given as human symbols even where the study used another organism, and not in the table's order.

Genes (36): ATXN3, BRIP1, CCNH, CDK7, DDB1, DDB2, ERCC1, ERCC2, ERCC3, ERCC4, ERCC5, ERCC6, ERCC8, LIG1, MLH1, MLH3, MMS19, MSH2, MSH3, MSH4, MSH5, MSH6, PMS1, PMS2, PNKP, POLD3, POLL, RAD23A, RAD23B, RPA1, RPA3, SLK, TREX1, XAB2, XPA, XPC
Column: gkaf920_supplemental_file.pdf-0-Unnamed_1

Genes (45): APEX2, ATM, ATR, BRCA1, BRCA2, CCNO, DMC1, EXO1, FEN1, LIG3, LIG4, MGMT, MPG, MRE11, MUTYH, NEIL1, NEIL2, NEIL3, NTHL1, OGG1, PARP1, PARP2, PARP3, POLB, PRKDC, RAD21, RAD50, RAD51, RAD51B, RAD51C, RAD51D, RAD52, RAD54L, RFC1, SMUG1, TDG, TOP3A, TOP3B, UNG, XRCC1, XRCC2, XRCC3, XRCC4, XRCC5, XRCC6
Column: gkaf920_supplemental_file.pdf-1-APEX1

Genes (6): HPRT1, MLH1, MSH2, MSH3, MSH6, PMS2
Column: gkaf920_supplemental_file.pdf-2-Primer

Paper: PMC12455596
